Paper: PMC7151194
Source: Rummagene, which extracts columns of genes from supplementary tables. Genes are given as human symbols even where the study used another organism, and not in the table's order.

Column: pharmaceutics-12-00294.nxml--Morphology
Caption: to 1509 nm, whereas the LP series ranged from 217 nm to 462 nm (**Table 2**)  Summary of nanoparticle properties. Size is shown as the average hydrodynamic diameter of the particles ± standard deviation. Zeta potential, surface area and calculated pore sizes and pore volumes are also shown. N/A = not attainedζ Potential (mV)Ads.SP1SP2SP3SP4LP1LP2LP3SBA-15
Genes (6): RPLP1 RPLP2 SP1 SP2 SP3 SP4
